Paper: PMC13590603
Gene lists read by software from the paper's tables and supplementary files (Rummagene). Names were converted to human gene symbols, whatever the organism studied; row order is not kept.

Column: 41467_2026_76864_MOESM5_ESM.xlsx-Target_Genes_for_sample-wise-Unnamed_1
Genes (24): ABL1 BCL2L11 BMP2 C3 CAV1 CCNE1 CEBPB CSF1 CTSB CTSL FAS GADD45A HIF1A MMP1 MMP9 MYC PAK2 SMPD1 TGFB2 TGFB3 TP63 TP73 VEGFA VEGFC

Column: 41467_2026_76864_MOESM5_ESM.xlsx-Target_Genes_for_sample-wise-Unnamed_2
Genes (6): ABL2 CTSB CTSL MMP1 MMP3 MMP9

Column: 41467_2026_76864_MOESM5_ESM.xlsx-Target_Genes_for_sample-wise-Unnamed_3
Genes (10): BCL2L1 CDH1 CDH2 CDKN2A COL1A1 COL3A1 DDR1 MMP1 MMP2 MMP9
